Gene lists read by software from the paper's tables and supplementary files (Rummagene). Names were converted to human gene symbols, whatever the organism studied; row order is not kept.

Genes (5): VEGFD, FLT4, FLT1, MMP14, GAPDH
Column: etm-12-04-2120.nxml--Gene
Caption: (GAPDH) as an internal control. The primers used for qPCR were as shown in **Table I**  Primers used for quantitative polymerase chain reactionGAPDHVEGF-AVEGF-CVEGF-DVEGFR-1VEGFR-2VEGFR-3MMP-14

Paper: PMC5038200
